Paper: PMC7700509
Gene lists read by software from the paper's tables and supplementary files (Rummagene). Names were converted to human gene symbols, whatever the organism studied; row order is not kept.

Column: animals-10-02180.nxml--Simpson_s_Index
Caption: of species in each livestock, calculated as the Simpson index (D), is shown in **Table 2**  Simpson index of biodiversity of species on each dairy farm and in each of the matrices: the value ranges from 0 to 1, where 1 represents infinite diversity and 0 represents no diversityFarmsF1F2F3F4F5F6F7F8F9F10F11F12MatrixMilkMilking parlour airLivestock housing airAnimal feedTeat surface
Genes (10): F12, F5, F2, F8, F9, F3, ATP5PF, F11, F10, F7
